Gene lists read by software from the paper's tables and supplementary files (Rummagene). Names were converted to human gene symbols, whatever the organism studied; row order is not kept.

Genes (20): BCL2, CCND1, CDKN2A, CYP19A1, EGFR, ERBB2, ESR1, INS, MKI67, MLH1, MSH2, MSH6, PCNA, PGR, PMS2, PTEN, PTGS2, TCEAL1, TP53, VEGFA
Column: BMRI2015-615825.nxml--Gene
Caption: P < 0.05; among these genes, PGR, TP53, and MLH1 were mentioned most frequently. **Table 1**  The 20 most significant EC-related genes based on text miningPGRTP53MLH1PTENMSH2VEGFAERBB2MSH6EGFRMKI67BCL2CCND1ESR1TCEAL1CDKN2ACYP19A1INSPTGS2PMS2PCNA

Paper: PMC4561104
